Paper: PMC11961987
Source: Rummagene, which extracts columns of genes from supplementary tables. Genes are given as human symbols even where the study used another organism, and not in the table's order.

Column: Table2.xlsx-Supplementary_Table_3-1-AS-related_targets
Genes (2118): ABCA1, ABCA12, ABCA13, ABCA3, ABCA4, ABCA7, ABCB1, ABCB11, ABCB4, ABCB6, ABCC1, ABCC2, ABCC4, ABCC6, ABCC8, ABCC9, ABCG1, ABCG2, ABCG4, ABCG5, ABCG8, ABHD5, ABI2, ABL1, ABO, ACAD9, ACADL, ACAN, ACAT1, ACE, ACE2, ACKR3, ACP5, ACSL1, ACSL4, ACTA1, ACTA2, ACTC1, ACTG2, ACTN1, ACTN2, ACTN4, ACVRL1, ADA2, ADAM10, ADAM15, ADAM17, ADAM33, ADAM8, ADAMTS1, ADAMTS10, ADAMTS13, ADAMTS14, ADAMTS3, ADAMTS4, ADAMTS5, ADAMTS7, ADAMTS8, ADAMTSL1, ADAP2, ADAR, ADD1, ADGRE2, ADGRE5, ADH1B, ADH1C, ADIPOQ, ADIPOR1, ADIPOR2, ADM, ADORA2A, ADORA2B, ADPRH, ADRA1B, ADRA2A, ADRA2C, ADRB1, ADRB2, ADRB3, ADTRP, AEBP1, AGER, AGL, AGPAT1, AGPAT2, AGT, AGTR1, AGTR2, AGXT, AGXT2, AHCY, AHR, AHRR, AHSG, AHSP, AIF1, AIM2, AIMP1, AKR1B1, AKR1B10, AKT1, AKT2, ALAS1, ALB, ALDH2, ALDH4A1, ALDH9A1, ALMS1, ALOX12, ALOX15, ALOX15B, ALOX5, ALOX5AP, ALPL, ALPP, AMH, AMPD1, AMPD2, ANG, ANGPT1, ANGPT2, ANGPTL2, ANGPTL3, ANGPTL4, ANGPTL6, ANGPTL7, ANGPTL8, ANKH, ANKRD1, ANKRD26, ANPEP, ANTXR1, ANXA1, ANXA5, AOC3, AOX1, AP1B1, AP3B1, APBB1IP, APCDD1, APCS, APEX1, APH1B, APLN, APLNR, APOA1, APOA2, APOA4, APOA5, APOB, APOBEC1, APOBR, APOC1, APOC2, APOC3, APOD, APOE, APOF, APOH, APOL1, APOM, APP, APPL1, AQP9, AR, ARAF, ARF1, ARG1, ARG2, ARHGAP25, ARHGAP30, ARHGAP9, ARID5B, ARL4C, ARMS2, ARRB2, ASCL2, ASGR1, ASPHD1, ASS1, ATF2, ATF3, ATF4, ATF6, ATG16L2, ATG7, ATG9B, ATM, ATP2A2, ATP5F1B, ATP6AP2, ATP8B1, ATR, ATRIP, ATRX, AURKA, AVP, AXL, B2M, BAMBI, BANF1, BANK1, BATF, BAX, BCL2, BCL3, BDKRB2, BDNF, BECN1, BEX5, BGLAP, BGN, BHLHE40, BHMT, BHMT2, BID, BIN2, BIRC3, BLK, BLM, BLOC1S3, BLOC1S6, BLVRA, BMP2, BMP4, BMP6, BMPR2, BPIFB4, BRAF, BRAP, BRCA1, BRCC3, BSCL2, BSG, BTK, BTLA, BUD13, C11orf96, C16orf54, C16orf89, C1QA, C1QB, C1QC, C1QL3, C1QTNF1, C1QTNF12, C1QTNF5, C1QTNF9, C1R, C1S, C2, C3, C3orf70, C4A, C4B, C4BPA, C5, C5AR1, CA10, CA2, CACNA1C, CACNA1H, CACNA2D1, CACNA2D3, CADM1, CALM1, CALM3, CALR, CAMLG, CAMP, CANT1, CAPG, CAPN10, CAPN5, CARD8, CARTPT, CASP1, CASP3, CASP8, CASQ2, CASR, CAT, CAV1, CAV2, CAVIN1, CBLL1, CBS, CBX1, CBX3, CBX5, CCBE1, CCDC71L, CCDC92, CCL1, CCL11, CCL13, CCL15, CCL18, CCL19, CCL2, CCL21, CCL22, CCL23, CCL3, CCL3L3, CCL4, CCL5, CCM2, CCN2, CCN3, CCNA2, CCND1, CCR1, CCR2, CCR3, CCR5, CCR7, CCRL2, CCT7, CD14, CD163, CD163L1, CD209, CD248, CD274, CD28, CD300A, CD300LF, CD33, CD34, CD36, CD3D, CD4, CD40, CD40LG, CD44, CD46, CD47, CD52, CD53, CD55, CD59, CD5L, CD6, CD68, CD69, CD70, CD74, CD79A, CD80, CD83, CD84, CD86, CD9, CDAN1, CDC20B, CDC42, CDH13, CDH19, CDH5, CDK5, CDK9, CDKAL1, CDKN1A, CDKN1B, CDKN1C, CDKN2A, CDKN2B, CDKN3, CEACAM5, CEBPA, CEBPE, CEL, CELA2A, CELSR1, CELSR2, CEMIP, CEP19, CERS5, CES1, CETP, CFAP91, CFH, CFHR1, CFHR3, CFL2, CFTR, CHD1, CHD4, CHEK2, CHGA, CHI3L1, CHIT1, CHODL, CHRDL1, CHRNA7, CHST1, CHST2, CHST6, CHUK, CIDEC, CIITA, CILP, CISH, CLCN1, CLDN14, CLEC12A, CLEC1A, CLEC4A, CLTCL1, CLU, CMA1, CMKLR1, CNN1, CNR1, CNR2, CNTN1, CNTN4, COG2, COL15A1, COL18A1, COL1A1, COL1A2, COL3A1, COL4A1, COL4A2, COL5A1, COL5A2, COL8A1, COMMD1, COMT, COPS2, COPS5, CORIN, CORO1A, CORO7, COTL1, COX5A, COXFA4L3, CP, CPB2, CPE, CPNE7, CPS1, CPVL, CR1, CR2, CREB1, CREB3, CREB3L3, CREG1, CRISPLD2, CRP, CRTAC1, CRY1, CRYAB, CSF1, CSF1R, CSF2, CSF3, CSF3R, CSGALNACT1, CSN1S1, CSRP3, CST3, CSTB, CTH, CTLA4, CTNNA1, CTNNB1, CTNS, CTRC, CTSA, CTSB, CTSD, CTSK, CTSL, CTSS, CUBN, CUL9, CX3CL1, CX3CR1, CXADR, CXCL1, CXCL10, CXCL12, CXCL13, CXCL14, CXCL16, CXCL3, CXCL5, CXCL8, CXCL9, CXCR2, CXCR3, CXCR4, CXCR5, CXCR6, CYBA, CYBB, CYCS, CYP11B2, CYP19A1, CYP1A1, CYP1A2, CYP26B1, CYP27A1, CYP27B1, CYP2B6, CYP2C19, CYP2C8, CYP2C9, CYP2D6, CYP2E1, CYP2J2, CYP39A1, CYP3A4, CYP3A5, CYP46A1, CYP4B1, CYP7A1, CYP7B1, CYP8B1, CYTH4, DACT3, DAPP1, DCHS1, DCN, DDAH1, DDAH2, DDIT3, DDR1, DDR2, DDX60L, DEFA1, DENND2D, DES, DFFB, DGAT1, DGAT2, DHRS9, DHX9, DICER1, DIO3, DKK1, DKK3, DLL4, DMD, DMPK, DMRTA1, DNAH5, DNAH8, DNASE1, DNASE1L3, DNM1L, DNM2, DNMT1, DNMT3A, DNMT3B, DOCK2, DOCK4, DOCK6, DOCK7, DOT1L, DPEP2, DPH3, DPP4, DSG2, DSP, DSPP, DTNBP1, DUSP1, DUSP26, DYNC2H1, DYNC2LI1, E2F1, EBF3, ECE1, ECE2, EDN1, EDN3, EDNRA, EDNRB, EFEMP1, EFNA2, EFNB1, EGF, EGFR, EGR1, EGR2, EIF1AD, EIF2AK3, EIF2S1, ELANE, ELAVL1, ELK1, ELMO2, ELN, EMD, EMILIN2, ENG, ENOSF1, ENOX1, ENPP1, ENTPD1, EOGT, EP300, EPAS1, EPHB2, EPHB4, EPHX2, EPO, EPOR, ERCC1, ERCC4, ERCC6, ERCC8, EREG, ERF, ERN1, ESAM, ESM1, ESR1, ESR2, ETFA, ETS1, ETV6, EVA1A, EVI2B, EXO1, EZH2, F10, F11, F11R, F12, F13A1, F13B, F2, F2R, F2RL1, F3, F5, F7, F8, F9, FABP12, FABP2, FABP3, FABP4, FABP5, FADS1, FAM110A, FAM180B, FAM186A, FAM20A, FAM78A, FAS, FASLG, FASN, FAT4, FBLN1, FBLN5, FBN1, FBN2, FBP1, FBXO3, FBXO41, FCAMR, FCER1G, FCGR1A, FCGR2A, FCGR2B, FCGR2C, FCGR3A, FCGR3B, FCGRT, FCHO1, FCN1, FDFT1, FDX1, FEM1A, FEM1B, FEN1, FERMT3, FETUB, FGA, FGB, FGD3, FGF1, FGF10, FGF19, FGF2, FGF21, FGF23, FGF3, FGF7, FGF9, FGFR1, FGFR4, FGG, FGR, FHL5, FIBIN, FIP1L1, FLI1, FLNA, FLNC, FLRT2, FLT1, FLT4, FMN2, FMO3, FMOD, FN1, FNDC1, FNDC5, FOLR2, FOS, FOSB, FOSL1, FOXA3, FOXC2, FOXE3, FOXO1, FOXO3, FOXO4, FOXP3, FPR2, FRS2, FSCN1, FST, FSTL3, FTO, FUCA1, FURIN, FUS, FUT3, FYB1, G6PC2, G6PD, GALK1, GALNT2, GALNT6, GAPDH, GAS6, GATA1, GATA2, GATA4, GATA5, GBA1, GBP5, GC, GCG, GCH1, GCK, GCKR, GCLC, GCLM, GDF15, GDF2, GFI1B, GGCX, GGT1, GH1, GHR, GHRHR, GHRL, GHSR, GJA1, GJA4, GJA5, GJC2, GLA, GLB1, GLMN, GLO1, GLP1R, GM2A, GMFG, GMIP, GNA11, GNA12, GNA14, GNAI2, GNAQ, GNAS, GNB3, GNE, GNMT, GP1BA, GP1BB, GP6, GP9, GPBP1, GPD1, GPER1, GPIHBP1, GPR132, GPR146, GPR18, GPR34, GPR55, GPR65, GPT, GPX1, GPX3, GPX4, GRAMD1C, GRK4, GRM8, GRN, GSK3B, GSR, GSS, GSTA4, GSTM1, GSTM2, GSTM3, GSTM4, GSTM5, GSTO1, GSTP1, GSTT1, GUCA2B, GUCY1A1, GYPA, GYS1, GZMA, GZMB, GZMK, H2AX, H3-3B, H3C1, H3C12, H3C13, H6PD, HABP2, HAL, HAMP, HAND2, HAS1, HAS3, HAVCR1, HAVCR2, HBA1, HBA2, HBB, HBD, HBEGF, HBP1, HCAR2, HCAR3, HCLS1, HCST, HDAC1, HDAC2, HDAC3, HDAC4, HDAC9, HDC, HDLBP, HEG1, HELLS, HERPUD1, HEY2, HFE, HGD, HGF, HHIPL1, HIF1A, HILPDA, HK3, HLA-B, HLA-DMA, HLA-DMB, HLA-DPA1, HLA-DQA1, HLA-DQA2, HLA-DQB1, HLA-DQB2, HLA-DRA, HLA-DRB1, HLA-DRB4, HLA-DRB5, HLX, HMCN1, HMGB1, HMGCR, HMOX1, HMOX2, HNF1A, HNF1B, HNF4A, HNRNPC, HOXA1, HOXA11, HOXA5, HOXC6, HP, HPR, HPS1, HPS3, HPS4, HPS5, HPS6, HPSE, HPX, HRAS, HRH1, HS3ST1, HS3ST2, HSD11B1, HSD3B7, HSDL2, HSF1, HSP90AA1, HSPA12A, HSPA12B, HSPA1A, HSPA1B, HSPA4, HSPA5, HSPA6, HSPA8, HSPB1, HSPB2, HSPB7, HSPB8, HSPD1, HTN1, HTR2A, HTR3A, HTRA1, HTRA4, HYAL1, IBSP, ICAM1, ICOS, ID3, IDH1, IDH2, IDO1, IDS, IDUA, IER3, IFI30, IFIH1, IFNA1, IFNAR2, IFNB1, IFNG, IFNGR1, IFNGR2, IGBP1, IGF1, IGF1R, IGF2, IGF2BP1, IGF2BP2, IGFBP1, IGFBP2, IGFBP3, IGFBP6, IGFLR1, IGLL5, IGSF6, IKBKB, IKBKG, IKZF1, IL10, IL10RA, IL12A, IL12B, IL13, IL15, IL17A, IL17B, IL17D, IL18, IL18R1, IL19, IL1A, IL1B, IL1R1, IL1R2, IL1RAP, IL1RAPL2, IL1RN, IL2, IL20, IL20RA, IL21, IL21R, IL23A, IL23R, IL24, IL27, IL2RA, IL2RG, IL32, IL33, IL37, IL4, IL4I1, IL5, IL6, IL6R, IL6ST, IL7, IL7R, IL9, ILK, INO80D, INPP5D, INS, INSIG1, INSIG2, INSR, IRAK1, IRF1, IRF2BP2, IRF5, IRF7, IRF8, IRGM, IRS1, IRS2, ITGA2, ITGA2B, ITGA4, ITGA5, ITGA6, ITGAL, ITGAM, ITGAV, ITGAX, ITGB1, ITGB2, ITGB3, ITGB4, ITGB7, ITIH4, ITLN1, ITSN2, IVD, JAG1, JAK1, JAK2, JAK3, JAM3, JAZF1, JCAD, JUN, JUP, KALRN, KAT2B, KCNA3, KCNA5, KCNE1, KCNE2, KCNJ1, KCNJ11, KCNJ2, KCNJ5, KCNK1, KCNK2, KCNMA1, KCNN4, KCNQ1, KDM1A, KDR, KEAP1, KEL, KERA, KHSRP, KIAA0319L, KIF11, KIF20A, KIF23, KIF6, KISS1, KISS1R, KL, KLF11, KLF14, KLF2, KLF4, KLF5, KLKB1, KLRK1, KNG1, KRAS, KRIT1, LAIR1, LAMA4, LAPTM5, LAT2, LBP, LBR, LCAT, LCN2, LCP2, LCT, LDB2, LDB3, LDLR, LDLRAP1, LDOC1, LECT2, LEMD2, LEP, LEPR, LGALS1, LGALS12, LGALS2, LGALS3, LGALS3BP, LGALS9C, LGMN, LGR6, LIAS, LILRA4, LILRA6, LILRB1, LILRB2, LILRB3, LIPA, LIPC, LIPE, LIPF, LIPG, LIPI, LIPM, LMAN1, LMCD1, LMF1, LMNA, LMNB1, LMNB2, LOX, LPA, LPCAT3, LPIN1, LPL, LPXN, LRG1, LRP1, LRP2, LRP5, LRP6, LRP8, LRRC18, LRRIQ3, LRRN4CL, LSP1, LST1, LTA, LTA4H, LTB, LTB4R, LTB4R2, LTBP1, LTBR, LTC4S, LTF, LY86, LY96, LYN, LYPLA1, LYVE1, LZTR1, MAB21L2, MAF, MAFB, MAFF, MAOA, MAOB, MAP1LC3B, MAP2K1, MAP2K2, MAP3K3, MAP3K5, MAPK1, MAPK10, MAPK13, MAPK14, MAPK3, MAPK7, MAPK8, MAPK9, MAPT, MARCKS, MARCO, MARS1, MASP2, MAST4, MASTL, MAT2A, MATK, MATR3, MAX, MB, MBL2, MC4R, MCAM, MCFD2, MCPH1, MDM2, MECOM, MECP2, MEF2A, MEF2C, MEFV, MEI1, MERTK, MET, METRNL, METTL14, METTL3, MFAP5, MFGE8, MFN2, MFNG, MGAT1, MGP, MIA3, MICA, MICB, MIF, MILR1, MKS1, MLH1, MLKL, MLXIPL, MMACHC, MME, MMP1, MMP10, MMP12, MMP13, MMP14, MMP17, MMP2, MMP3, MMP7, MMP8, MMP9, MMRN1, MMUT, MNDA, MOK, MPEG1, MPL, MPO, MPRIP, MRAP2, MRAS, MRE11, MRPL10, MS4A2, MS4A4A, MS4A6A, MS4A7, MSH3, MSR1, MT-CYB, MT1M, MT2A, MTAP, MTFP1, MTHFD1, MTHFD1L, MTHFR, MTHFS, MTNR1B, MTOR, MTR, MTRR, MTTP, MUC1, MUSTN1, MXRA5, MYBL1, MYBPC3, MYD88, MYEF2, MYH10, MYH11, MYH14, MYH6, MYH7, MYH9, MYL2, MYL3, MYL4, MYLIP, MYLK, MYO1F, MYO1G, MYO7A, MYOC, MYOCD, MYOM1, NAIP, NAMPT, NAT2, NAT8, NBEAL2, NBN, NCEH1, NCF1, NCF2, NCF4, NCOA1, NCOA2, NDE1, NDUFB11, NDUFS3, NEBL, NECTIN2, NEDD4, NEIL3, NEU1, NEUROD1, NEXN, NF1, NF2, NFAM1, NFAT5, NFATC2, NFATC3, NFE2L1, NFE2L2, NFIL3, NFKB1, NFKB2, NFKBIA, NFKBIB, NFKBIE, NGF, NICOL1, NINJ1, NIPSNAP3B, NKG7, NKX2-5, NLRC3, NLRC5, NLRP12, NLRP3, NNMT, NOD1, NOD2, NOS1, NOS1AP, NOS2, NOS3, NOTCH1, NOTCH2, NOTCH3, NOTCH4, NOX1, NOX4, NOX5, NPC1, NPC1L1, NPC2, NPHS1, NPHS2, NPL, NPM1, NPPA, NPPB, NPPC, NPR1, NPR3, NPY, NPY5R, NQO1, NR1H2, NR1H3, NR1H4, NR1I2, NR1I3, NR3C1, NR3C2, NR4A1, NR4A2, NR4A3, NRAS, NRG1, NRP1, NRP2, NT5E, NTM, NTN1, NTRK2, NUCLEOLIN, NUDCD1, NUDT6, NUMB, OASL, OGG1, OGN, OLFML2B, OLR1, OR6A2, OR8U3, ORAI1, OSBPL3, OSM, OTC, OTUB1, P2RX7, P2RY1, P2RY12, P2RY6, P4HA3, PAFAH2, PAK1, PALLD, PAPPA, PAQR5, PARM1, PARP1, PARVG, PAX4, PAX6, PCCA, PCCB, PCDH20, PCDH9, PCNA, PCNT, PCP4, PCSK2, PCSK5, PCSK6, PCSK9, PCYOX1, PCYT1A, PDCD1, PDCD10, PDE1A, PDE3A, PDE4D, PDE5A, PDE6G, PDE8B, PDGFA, PDGFB, PDGFC, PDGFD, PDGFRA, PDGFRB, PDX1, PDYN, PDZRN4, PECAM1, PEMT, PF4, PGF, PGLYRP1, PHACTR1, PHKG2, PHLDA1, PHYHIP, PI16, PIEZO1, PIGR, PIK3C2A, PIK3C2G, PIK3CA, PIK3CB, PIK3CG, PIK3R1, PIK3R2, PIK3R5, PIN1, PINX1, PITPNA, PITX2, PIWIL1, PKP2, PLA2G10, PLA2G15, PLA2G2A, PLA2G2D, PLA2G3, PLA2G4A, PLA2G5, PLA2G6, PLA2G7, PLAT, PLAU, PLAUR, PLBD1, PLCB1, PLCB2, PLCB3, PLCG1, PLD3, PLEK2, PLEKHA1, PLEKHM1, PLG, PLIN1, PLIN2, PLK1, PLN, PLOD1, PLTP, PLXNA4, PLXND1, PMM2, PNLIP, PNOC, PNP, PNPLA2, PNPLA3, PNPLA5, PODXL, POLB, POLD1, POLR1C, POMC, PON1, PON2, PON3, POSTN, POT1, POU2F1, PPARA, PPARD, PPARG, PPARGC1A, PPBP, PPIA, PPP1R12A, PPP1R17, PPP1R3A, PPP1R3B, PPP2R2B, PRDX1, PRDX5, PRDX6, PRF1, PRKAA1, PRKAA2, PRKAB1, PRKAB2, PRKACA, PRKACG, PRKAG1, PRKAG2, PRKAG3, PRKCA, PRKCB, PRKCD, PRKCE, PRKCG, PRKCH, PRKDC, PRKG1, PRL, PRMT2, PRMT5, PROC, PROCR, PROM1, PROS1, PRPF8, PRSS3, PRTN3, PSEN1, PSEN2, PSMA6, PSRC1, PTAFR, PTCH1, PTCRA, PTEN, PTGDS, PTGER2, PTGER4, PTGES, PTGIS, PTGS1, PTGS2, PTH, PTH1R, PTK2, PTOV1, PTPN1, PTPN11, PTPN14, PTPN2, PTPN22, PTPN6, PTPRC, PTPRJ, PTX3, PVRIG, PXDN, PXK, PYCARD, PYGM, QKI, QPRT, RAB27A, RAB42, RAB7B, RAC1, RAC2, RAD50, RAD51, RAD52, RAF1, RALBP1, RAMP1, RAP1A, RAP1B, RARRES2, RASA1, RASAL3, RASD1, RASL10A, RASL12, RASSF4, RASSF9, RB1, RBBP4, RBM20, RBM8A, RBP4, RBPMS2, RCN2, RCN3, RECK, RECQL, RECQL4, RECQL5, REEP1, RELA, RELN, REN, RET, RETN, RETNLB, RFPL1, RFX6, RGS19, RGS2, RGS5, RGS9, RGS9BP, RHBDF2, RHOA, RHOD, RICTOR, RIGI, RIMBP3, RIPK1, RLN2, RNASE1, RNASE6, RNASEH1, RNF213, ROBO4, ROCK1, ROR2, RORA, RPA1, RPA2, RPE65, RPS6KA1, RSAD2, RSPO2, RTN3, RTN4, RUNX1, RUNX2, RXRA, RXRB, RXRG, RYR1, RYR2, RYR3, S100A12, S100A8, S100A9, S100B, S1PR1, S1PR2, S1PR3, S1PR4, SAA1, SAA2, SAA2-SAA4, SAA4, SAMD1, SAMD9, SAMHD1, SAMSN1, SAP25, SAR1B, SASH3, SBF2, SCAP, SCARA3, SCARB1, SCARB2, SCARF2, SCD, SCD5, SCN5A, SCNN1A, SCNN1B, SCNN1G, SCRG1, SCUBE1, SDC1, SDC2, SDC4, SDHB, SDS, SEL1L, SELE, SELENOS, SELL, SELP, SELPLG, SEMA7A, SERPINA1, SERPINA12, SERPINA3, SERPINA7, SERPINB1, SERPINC1, SERPIND1, SERPINE1, SERPINF1, SERPINF2, SERPING1, SEZ6L2, SFRP1, SFTPB, SFTPD, SGCB, SGK1, SH2B3, SHB, SHBG, SHH, SHOC2, SHROOM3, SIGLEC1, SIRPA, SIRT1, SIRT3, SIRT6, SLA, SLAMF7, SLAMF8, SLC10A1, SLC10A2, SLC11A1, SLC12A1, SLC12A3, SLC12A4, SLC15A1, SLC15A3, SLC16A1, SLC16A3, SLC17A4, SLC17A5, SLC19A2, SLC1A3, SLC22A12, SLC22A5, SLC22A8, SLC25A40, SLC29A3, SLC2A1, SLC2A10, SLC2A2, SLC2A4, SLC2A5, SLC2A9, SLC30A8, SLC31A2, SLC37A2, SLC40A1, SLC5A8, SLC67A1, SLC7A11, SLC7A7, SLC9A1, SLCO1A2, SLCO1B1, SLCO1B3, SLCO2B1, SLFN14, SLMAP, SLPI, SMAD2, SMAD3, SMAD4, SMAD6, SMAD7, SMARCA2, SMARCA4, SMARCAL1, SMN1, SMN2, SMO, SMPD1, SMPD3, SMTN, SNCA, SNX10, SNX14, SOAT1, SOAT2, SOCS1, SOCS3, SOD1, SOD2, SOD3, SOHLH1, SORBS1, SORCS1, SORL1, SORT1, SOS1, SOST, SOX18, SP1, SPARC, SPARCL1, SPEG, SPG11, SPG7, SPHK1, SPI1, SPOCK2, SPON1, SPP1, SPRED1, SPRTN, SPRY1, SQSTM1, SRA1, SRC, SREBF1, SREBF2, SRF, SRFBP1, SST, SSTR2, ST3GAL4, ST6GAL1, ST8SIA4, STAB1, STAC3, STAMBP, STAP1, STAT1, STAT3, STAT4, STC2, STEAP3, STIM1, STING1, STK10, STK11, STMN2, STRA6, SUCNR1, SULT1A3, SULT1E1, SULT2B1, SUN1, SUSD5, SUV39H1, SVEP1, SYK, SYNC, SYNM, SYTL1, SYVN1, TAGAP, TAGLN, TARDBP, TAT, TBC1D1, TBC1D10C, TBC1D2, TBC1D4, TBX20, TBX21, TBXA2R, TBXAS1, TC2N, TCEAL2, TCF21, TCF7L2, TCN1, TCN2, TEK, TERF1, TERF2, TERT, TET2, TF, TFAP2A, TFEB, TFPI, TFPI2, TFRC, TGFB1, TGFB2, TGFB3, TGFBR1, TGFBR2, TGFBR3, TGM2, THBD, THBS1, THBS2, THBS4, THOC5, THPO, THSD1, THSD4, THSD7A, TIFAB, TIMP1, TIMP2, TIMP3, TIMP4, TIPE2, TLR1, TLR2, TLR3, TLR4, TLR6, TLR7, TLR9, TM4SF19, TMBIM1, TMC6, TMC8, TMCO1, TMEM127, TMEM176B, TMEM258, TMEM37, TMEM47, TMEM51, TMEM61, TNC, TNF, TNFAIP3, TNFAIP6, TNFAIP8, TNFRSF10A, TNFRSF11B, TNFRSF12A, TNFRSF14, TNFRSF18, TNFRSF1A, TNFRSF1B, TNFRSF21, TNFRSF4, TNFRSF9, TNFSF10, TNFSF11, TNFSF12, TNFSF13, TNFSF13B, TNFSF4, TNIP1, TNNI2, TNNI3, TNNT2, TNXB, TOMM40, TONSL, TOR2A, TP53, TPM1, TPM2, TPO, TPP1, TPSAB1, TRA, TRAF1, TRAF2, TRAF3IP3, TRAF6, TRAPPC11, TRB, TREM1, TREM2, TREML4, TREX1, TRIB1, TRIB3, TRIM13, TRIM28, TRPM2, TRPM4, TRPM6, TRPV1, TSC1, TSC2, TSHB, TSLP, TSPAN10, TSPAN17, TSPAN8, TSPO, TSTD2, TTC39B, TTN, TTPA, TTR, TUBB1, TUG1, TUSC1, TXN, TXNDC5, TXNIP, TXNRD1, TYMS, TYRO3, TYROBP, UAP1, UBE2K, UBE2L3, UBIAD1, UCN, UCP1, UCP2, UCP3, UGT1A1, UGT1A3, UGT2B7, USF1, USP14, USP18, USP20, USP9X, UTP20, UTS2, UTS2R, VAMP3, VAMP8, VAV1, VAV3, VCAM1, VCAN, VCL, VCP, VDR, VEGFA, VEGFB, VEGFC, VEGFD, VHL, VIM, VIT, VKORC1, VLDLR, VMO1, VNN1, VSIG4, VTN, VWF, WAS, WDFY4, WFS1, WIPF1, WNT11, WNT4, WNT5A, WRN, WWP2, WWTR1, XBP1, XDH, XIAP, XK, XKR4, XPC, XPR1, XRCC4, XRCC5, XRCC6, XYLT1, XYLT2, YAP1, YTHDF2, YWHAZ, ZBTB20, ZEB2, ZFPM2, ZFYVE19, ZFYVE21, ZGLP1, ZHX3, ZMPSTE24, ZNF202, ZNF385D, ZNF683, ZNF687, ZPR1, ZSWIM6

Column: Table3.XLSX-Supplementary_Table_3-3-Supplementary_Table_3_Targets_for_AS_treatment_with_POEE
Genes (330): ABCA1, ABCB1, ABCC1, ABCG1, ABCG2, ABL1, ACE, ADAM17, ADAMTS1, ADAMTS4, ADAMTS5, ADORA2A, ADORA2B, ADRA2A, ADRA2C, ADRB1, ADRB2, AGTR1, AGTR2, AHR, AKR1B1, AKR1B10, AKT1, AKT2, ALDH2, ALOX12, ALOX15, ALOX5, ALOX5AP, ALPL, AMPD2, ANPEP, APEX1, APH1B, APP, AR, ARG1, ATM, AURKA, AXL, BCL2, BHMT, BRAF, CA2, CACNA1C, CASP1, CASR, CCNA2, CCND1, CCR1, CCR2, CCR3, CCR5, CD36, CDK5, CDK9, CES1, CETP, CFTR, CHEK2, CHRNA7, CMA1, CNR1, CNR2, CSF1R, CTRC, CTSB, CTSD, CTSK, CTSL, CTSS, CYP11B2, CYP19A1, CYP1A2, CYP26B1, CYP2C19, CYP2C9, CYP2D6, CYP3A4, DGAT1, DNMT3A, DPP4, EDNRA, EDNRB, EGFR, ELANE, ELAVL1, EP300, EPAS1, EPHB2, EPHB4, EPHX2, ERN1, ESR1, ESR2, F10, F13A1, F2, F2R, F2RL1, F3, F9, FABP2, FABP3, FABP4, FABP5, FASN, FDFT1, FEN1, FGF1, FGF2, FGFR1, FGR, FLT1, FLT4, FOXO1, FTO, G6PD, GC, GCK, GHSR, GLO1, GPR55, GSK3B, GSR, GYS1, HDAC1, HDAC2, HDAC4, HIF1A, HLA-DRB1, HMGCR, HNF4A, HPSE, HRH1, HSD11B1, HSF1, HSP90AA1, HTR2A, HTR3A, ICAM1, IDH1, IDO1, IGF1R, IGFBP1, IGFBP2, IGFBP3, IGFBP6, IKBKB, IL1B, IL2, IL6, INSR, ITGA2B, ITGA4, ITGAL, ITGAV, ITGB1, ITGB2, ITGB3, JAK1, JAK2, JAK3, KAT2B, KCNA3, KCNA5, KCNJ5, KCNMA1, KDM1A, KDR, LIPE, LTB4R, LYN, LYPLA1, MAOA, MAOB, MAP2K1, MAPK1, MAPK10, MAPK14, MAPK3, MAPK8, MAPK9, MAPT, MC4R, MDM2, MET, MIF, MME, MMP1, MMP12, MMP13, MMP14, MMP2, MMP3, MMP7, MMP8, MMP9, MPO, MSR1, MTNR1B, MTOR, MYLK, NAMPT, NLRP3, NOS2, NOX1, NOX4, NPC1L1, NPY5R, NR1H2, NR1H3, NR1H4, NR1I2, NR1I3, NR3C1, NR3C2, NTRK2, P2RX7, PARP1, PDE3A, PDE4D, PDE5A, PDE8B, PDGFRA, PDGFRB, PDYN, PGF, PIK3CA, PIK3CB, PIK3CG, PIK3R1, PIN1, PLA2G10, PLA2G2A, PLA2G4A, PLA2G5, PLA2G7, PLAU, PLCG1, PLG, PLK1, POLB, PON1, PPARA, PPARD, PPARG, PRKAA2, PRKAB1, PRKACA, PRKAG1, PRKCA, PRKCD, PRKCE, PRKCG, PRKCH, PRKDC, PROC, PSEN1, PSEN2, PTAFR, PTGER2, PTGER4, PTGES, PTGS1, PTGS2, PTK2, PTPN1, PTPN11, PTPN2, PTPN22, PTPN6, PTPRC, RAF1, RBP4, REN, RET, RHOA, ROCK1, RORA, RPA1, RXRA, RXRB, RXRG, S1PR1, S1PR2, S1PR3, SCD, SELE, SELL, SELP, SERPINE1, SHBG, SHH, SLC10A1, SLC10A2, SLC16A1, SLC22A12, SLC7A11, SMARCA2, SMO, SNCA, SOAT1, SOAT2, SRC, SREBF2, ST6GAL1, SYK, TBXA2R, TBXAS1, TEK, TERT, TGFBR1, TGM2, TLR9, TNF, TNNI3, TNNT2, TP53, TRPV1, TTR, TUBB1, TYMS, TYRO3, UGT2B7, VCP, VDR, VEGFA, XDH, XIAP

Column: Table1.xlsx-Supplementary_Table_3-2-Supplementary_Table_1_Active_compound_targets
Genes (725): ABCA1, ABCB1, ABCC1, ABCG1, ABCG2, ABL1, ACACB, ACE, ACHE, ACP1, ADAM17, ADAMTS1, ADAMTS4, ADAMTS5, ADORA1, ADORA2A, ADORA2B, ADORA3, ADRA1D, ADRA2A, ADRA2B, ADRA2C, ADRB1, ADRB2, AGTR1, AGTR2, AHR, AKR1A1, AKR1B1, AKR1B10, AKR1C1, AKR1C2, AKR1C3, AKR1C4, AKT1, AKT2, ALDH2, ALK, ALOX12, ALOX15, ALOX5, ALOX5AP, ALPG, ALPL, AMPD2, AMY1A, ANPEP, APEX1, APH1A, APH1B, APP, AR, ARG1, ASAH1, ASF1A, ATM, ATP12A, ATP4A, ATP4B, AURKA, AURKB, AVPR1A, AVPR2, AXL, BACE1, BACE2, BAD, BCHE, BCL2, BCL2A1, BCL2L1, BHMT, BMP1, BRAF, BRD4, BRD9, CA1, CA12, CA13, CA14, CA2, CA3, CA4, CA5A, CA5B, CA6, CA7, CA9, CACNA1C, CALCRL, CAMK2B, CAPN1, CASP1, CASR, CBR1, CBX4, CBX7, CBX8, CCKAR, CCKBR, CCNA1, CCNA2, CCNB1, CCNB2, CCNB3, CCND1, CCNE1, CCNE2, CCNH, CCR1, CCR2, CCR3, CCR5, CCR9, CD36, CD38, CD81, CDC25A, CDC25B, CDC25C, CDC7, CDK1, CDK2, CDK3, CDK4, CDK5, CDK5R1, CDK6, CDK7, CDK8, CDK9, CES1, CES2, CETP, CFD, CFTR, CHEK1, CHEK2, CHRM1, CHRM2, CHRM3, CHRM4, CHRM5, CHRNA3, CHRNA4, CHRNA7, CHRNB2, CHRNB4, CISD1, CLK1, CLK3, CMA1, CNR1, CNR2, CPA1, CPT1A, CRHR1, CSF1R, CSNK2A1, CTRC, CTSB, CTSD, CTSE, CTSG, CTSK, CTSL, CTSS, CTSV, CXCR1, CYP11B1, CYP11B2, CYP17A1, CYP19A1, CYP1A2, CYP1B1, CYP24A1, CYP26A1, CYP26B1, CYP2C19, CYP2C9, CYP2D6, CYP3A4, CYP51A1, CYSLTR1, DAGLA, DAGLB, DAPK1, DBF4, DCTPP1, DGAT1, DHCR7, DHODH, DNM1, DNMT3A, DPP4, DRD1, DRD2, DRD3, DRD4, DRD5, DUSP3, DYRK1A, DYRK1B, DYRK2, EDNRA, EDNRB, EEF2K, EGFR, EIF2AK2, ELANE, ELAVL1, ENPP2, EP300, EPAS1, EPHA1, EPHA2, EPHA3, EPHA4, EPHA5, EPHA6, EPHA7, EPHA8, EPHB1, EPHB2, EPHB3, EPHB4, EPHB6, EPHX1, EPHX2, ERBB2, ERN1, ESR1, ESR2, ESRRA, ESRRB, F10, F13A1, F2, F2R, F2RL1, F3, F9, FAAH, FABP1, FABP2, FABP3, FABP4, FABP5, FAP, FASN, FCER2, FDFT1, FEN1, FFAR1, FFAR4, FGF1, FGF2, FGFR1, FGR, FLT1, FLT3, FLT4, FNTA, FNTB, FOXO1, FTO, FYN, G6PD, GABBR1, GABRA1, GABRA2, GABRA3, GABRA5, GABRB2, GABRB3, GABRG2, GALR1, GALR2, GC, GCGR, GCK, GHSR, GIPR, GLI2, GLO1, GLRA1, GLUL, GPBAR1, GPR119, GPR183, GPR35, GPR55, GRIA1, GRIA2, GRIK1, GRIK2, GRIN1, GRIN2A, GRIN2B, GRK2, GRK6, GRM2, GRM5, GSK3B, GSR, GUSB, GYS1, HAO1, HCK, HDAC1, HDAC10, HDAC11, HDAC2, HDAC4, HDAC6, HDAC8, HIF1A, HLA-A, HLA-DRB1, HMGCR, HNF4A, HPGD, HPGDS, HPSE, HRH1, HRH3, HRH4, HSD11B1, HSD11B2, HSD17B1, HSD17B14, HSD17B2, HSD17B3, HSF1, HSP90AA1, HSP90AB1, HSP90B1, HTR1A, HTR1B, HTR2A, HTR2B, HTR2C, HTR3A, HTR7, ICAM1, ICMT, IDH1, IDO1, IGF1R, IGFBP1, IGFBP2, IGFBP3, IGFBP4, IGFBP5, IGFBP6, IKBKB, IL1B, IL2, IL6, IMPDH1, IMPDH2, INCENP, INSR, IRAK4, ITGA2B, ITGA4, ITGAL, ITGAV, ITGB1, ITGB2, ITGB3, ITK, JAK1, JAK2, JAK3, KAT2B, KAT5, KCNA3, KCNA5, KCNH2, KCNJ3, KCNJ5, KCNMA1, KDM1A, KDM4A, KDM4C, KDM4D, KDM4E, KDM5C, KDR, KIT, KLK1, KLK2, LCK, LDHA, LDHB, LIMK1, LIPE, LNPEP, LPAR1, LPAR2, LPAR3, LPAR4, LPAR5, LPAR6, LRRK2, LSS, LTB4R, LYN, LYPLA1, LYPLA2, MAOA, MAOB, MAP2K1, MAP3K8, MAP4K2, MAP4K4, MAPK1, MAPK10, MAPK11, MAPK14, MAPK3, MAPK8, MAPK9, MAPKAPK2, MAPT, MAST3, MBD2, MC4R, MCL1, MDM2, MDM4, MELK, MET, METAP1, METAP2, MGAM, MIF, MKNK1, MKNK2, MME, MMP1, MMP12, MMP13, MMP14, MMP16, MMP2, MMP3, MMP7, MMP8, MMP9, MPG, MPO, MSR1, MTNR1A, MTNR1B, MTOR, MYLK, NAAA, NAE1, NAMPT, NAT1, NCSTN, NEK1, NEK2, NEK6, NLRP3, NMUR2, NOS2, NOTUM, NOX1, NOX4, NPC1L1, NPY1R, NPY5R, NQO2, NR1H2, NR1H3, NR1H4, NR1I2, NR1I3, NR3C1, NR3C2, NTRK1, NTRK2, NTSR1, NUAK1, OPRD1, OPRK1, OPRL1, OPRM1, OXER1, OXTR, P2RX3, P2RX7, PABPC1, PAK4, PAM, PAOX, PARP1, PARP2, PDE10A, PDE2A, PDE3A, PDE3B, PDE4A, PDE4B, PDE4C, PDE4D, PDE5A, PDE7A, PDE8B, PDGFRA, PDGFRB, PDK1, PDPK1, PDYN, PER2, PFKFB3, PGF, PGGT1B, PGR, PI4KA, PI4KB, PIK3CA, PIK3CB, PIK3CD, PIK3CG, PIK3R1, PIM1, PIM2, PIM3, PIN1, PITRM1, PKN1, PLA2G10, PLA2G1B, PLA2G2A, PLA2G4A, PLA2G5, PLA2G7, PLAA, PLAU, PLCG1, PLD1, PLD2, PLG, PLK1, PLK4, PNMT, POLA1, POLB, PON1, PPARA, PPARD, PPARG, PPP5C, PRCP, PREP, PRKAA2, PRKAB1, PRKACA, PRKAG1, PRKCA, PRKCD, PRKCE, PRKCG, PRKCH, PRKCQ, PRKCZ, PRKDC, PROC, PRSS1, PSEN1, PSEN2, PSENEN, PSMB5, PTAFR, PTGDR, PTGDR2, PTGER1, PTGER2, PTGER3, PTGER4, PTGES, PTGES2, PTGFR, PTGIR, PTGS1, PTGS2, PTK2, PTP4A3, PTPN1, PTPN11, PTPN2, PTPN22, PTPN6, PTPN9, PTPRC, PTPRF, PTPRS, PYGL, QDPR, QPCT, QPCTL, RAF1, RARA, RARB, RARG, RASGRP3, RBP4, REN, RET, RHOA, RIPK2, ROCK1, ROCK2, RORA, RORB, RORC, RPA1, RPS6KA3, RPS6KB1, RXRA, RXRB, RXRG, S1PR1, S1PR2, S1PR3, SAE1, SCD, SCN10A, SCN2A, SCN9A, SELE, SELL, SELP, SERPINA6, SERPINE1, SHBG, SHH, SIGMAR1, SIRT2, SLC10A1, SLC10A2, SLC16A1, SLC22A12, SLC22A6, SLC27A1, SLC5A1, SLC5A2, SLC5A7, SLC6A2, SLC6A3, SLC6A4, SLC6A9, SLC7A11, SMARCA2, SMO, SNCA, SOAT1, SOAT2, SPHK2, SQLE, SRC, SRD5A1, SRD5A2, SREBF2, ST6GAL1, STS, SYK, TACR1, TACR2, TACR3, TAOK1, TAOK3, TAS2R31, TBK1, TBXA2R, TBXAS1, TDP1, TEK, TERT, TGFBR1, TGM1, TGM2, THRA, THRB, TLR9, TNF, TNKS, TNKS2, TNNC1, TNNI3, TNNT2, TOP1, TOP2A, TP53, TRAP1, TRPA1, TRPC3, TRPC6, TRPM8, TRPV1, TSHR, TTR, TUBB1, TUBB3, TYMP, TYMS, TYR, TYRO3, UBA2, UBLCP1, UGT2B7, UPP1, VCP, VDAC2, VDR, VEGFA, WEE1, XDH, XIAP, YARS1, YWHAG
